Source: Rummagene, which extracts columns of genes from supplementary tables. Genes are given as human symbols even where the study used another organism, and not in the table's order.

Genes (409): ABCF2, ABHD4, ABLIM1, ACACB, ACBD3, ACMSD, ACOX1, ACOX2, ACTG2, ACTR5, ACTR6, ADCY6, ADGRF5, ADGRL1, ADH1A, ADIRF, AFTPH, ALDH3A2, ALDH8A1, ALG8, ALKBH3, AMD1, ANGPTL2, ANKRD29, ANKRD55, APBB3, APOBEC3B, APOL3, APTX, ARHGEF10, ARHGEF15, ARHGEF19, ARHGEF25, ARL5B, ARL8B, ASMTL, ASPN, ATF6, ATMIN, ATP2A2, ATP2B3, ATP2C1, ATP6V1A, ATP8B2, BAZ1A, BMERB1, BNIP2, BORA, BTBD7, BZW1, C1GALT1, C1QTNF5, C1S, C3orf18, C4orf33, CALML4, CAND1, CBFB, CBLN1, CBX7, CCBE1, CCDC117, CCDC136, CCDC74A, CCDC74B, CCDC81, CCDC85A, CCL15, CCN5, CDC7, CDH13, CDH17, CEP164, CFH, CHM, CHN2, CIART, CLCN6, CLCNKA, CLDN23, CLEC14A, COL12A1, COL16A1, COL8A1, COQ10A, CORO2A, COXFA4L2, CPA1, CPD, CSTF2T, CXCL13, CXXC4, CYB5B, CYB5R3, CYP2E1, CYP2J2, CYRIA, DAAM2, DBNDD2, DBP, DCAF8, DCHS1, DENND11, DEPP1, DHX35, DIPK1B, DLG2, DNAJB11, DNAJB6, DNAJB9, DNAJC3, DNMT3A, DOCK6, DPYSL3, DSC2, DTX3, DUSP18, EARS2, EGFL7, EGFR, EIF2AK3, ELAC2, FAF2, FANCB, FAXDC2, FBXO32, FERMT1, FHL1, FHL5, FIBIN, FIGLA, FKBP2, FMO2, FNDC1, FNDC3B, FOXC1, FOXL2, FOXN4, FOXS1, FXYD1, FZD4, GALNT18, GCNT1, GJA4, GMFB, GNAI3, GOLGA1, GPC2, GSN, GSTA3, GUCY1A1, GUK1, GXYLT1, HAGH, HENMT1, HES1, HIGD1B, HMOX1, HOXA2, HOXA4, HOXD10, HOXD3, HOXD9, HPSE, HSPB2, IFITM1, IFITM2, IL6ST, ILK, INMT, INTS15, INTS3, ITGA11, ITPKB, KCNA4, KCTD15, KIAA0040, KLF15, KLF5, KLF9, KREMEN1, KRT23, KYNU, LDLR, LMBRD1, LMF1, LMO3, LMOD1, LNX2, LONRF3, LRIG1, LRRC14, LUC7L, MAN1A2, MAOA, MAP6, MARCHF2, MARVELD2, MBD5, ME3, MET, METTL17, MGP, MMP28, MOCOS, MRGPRF, MSMO1, MSRB3, MTHFS, MUS81, MUSTN1, MXRA5, MYNN, MYO10, MYO16, MYOC, NAA15, NAALAD2, NADSYN1, NANS, NCAPD3, NCS1, NDFIP2, NETO2, NFATC4, NFIX, NGF, NKRF, NLGN1, NMNAT3, NOD1, NOTCH3, NOTCH4, NOX4, NPHP4, NPNT, NPPA, NPTX2, NSD3, NSMF, NTRK3, NUCB2, ODAD4, OLFML2A, OLFML2B, OSBPL11, OSBPL7, PDE1B, PDLIM3, PDZD4, PGBD1, PGM2, PHETA2, PHKB, PHYHIPL, PIGA, PIGN, PLA2G2A, PLA2G5, PLA2G7, PLCG1, PLEKHA4, PLEKHA5, PLEKHG4, PMEPA1, PMP22, PNMA3, POFUT4, POLR3B, POPDC2, PPM1F, PPP1R12C, PPP1R14A, PPP3CB, PRELP, PRRG1, PRRT2, PRRX1, PTGIS, PTPRD, PUM3, RAB1A, RANBP3, RARRES2, RASL12, RBP5, RDH5, REN, RFTN2, RMC1, ROBO3, ROBO4, RPL27, RSPO1, RUNX1T1, SALL2, SCG2, SCN4B, SCYL2, SDF2, SEC23B, SEC24D, SELENBP1, SELENON, SEMA5A, SEMA5B, SEPTIN4, SETDB1, SETMAR, SGCD, SHANK3, SHC2, SHTN1, SKIL, SLC16A10, SLC24A2, SLC26A8, SLC33A1, SLC39A10, SLC39A8, SLC43A1, SLC6A1, SLC7A3, SLCO4C1, SLIT3, SLITRK4, SLN, SMIM11, SNCA, SNRPD1, SNTB1, SOX12, SP3, SPARC, SPARCL1, SPCS2, SPOCD1, SPPL2A, SPRING1, SRPRB, SRPX, ST8SIA4, SULT2B1, SYNCRIP, TACC1, TAOK2, TAS2R1, TEAD2, TEF, TGFB1I1, THBS2, THNSL1, TM9SF2, TMED5, TMEM119, TMEM129, TMEM130, TMEM135, TMEM140, TMEM200B, TMEM204, TMEM26, TMEM47, TMEM52B, TMEM97, TMOD1, TMX1, TNC, TPR, TRAM1, TRAPPC10, TRIM69, TRMU, TRPT1, TSNAXIP1, TSPAN2, TSPOAP1, TTK, UBASH3B, UBE2K, UBFD1, UCKL1, USP21, UTP14C, VANGL2, VEGFB, VEGFC, VPS33B, WDR19, WDR27, XBP1, XPNPEP2, YBX3, YPEL1, ZBTB16, ZBTB41, ZFYVE27, ZNF133, ZNF154, ZNF219, ZNF525, ZNF532, ZNF563, ZNF614, ZNF662, ZNF770, ZNF800, ZNF816, ZNF823
Column: v1.xml-TABLE_2-Symbol

Genes (5): ANGPTL2, ARL5B, FZD4, PLA2G7, SLITRK4
Column: v1.xml-TABLE_3-Unnamed_0

Paper: PMC3011026
